Source: Rummagene, which extracts columns of genes from supplementary tables. Genes are given as human symbols even where the study used another organism, and not in the table's order.

Genes (8): CXCL9, CCL5, CXCL8, PTGS1, IDO1, CXCL10, GAPDH, VEGFA
Column: ao5c02499.nxml-1-Gene_Name

Paper: PMC12311694
